Gene lists read by software from the paper's tables and supplementary files (Rummagene). Names were converted to human gene symbols, whatever the organism studied; row order is not kept.

Genes (1529): ABCA5 ABCB6 ABCC1 ABCC2 ABCC3 ABCC5 ABCG2 ABHD2 ABHD8 ABI2 ABLIM1 ABLIM3 ABR ABTB2 ABTB3 ACAD8 ACBD4 ACBD6 ACOT13 ACSL3 ACTN4 ACYP1 ADAM12 ADAM17 ADAM19 ADAM23 ADAM9 ADAMTS12 ADCY10 ADCY7 ADD2 ADGRG1 ADGRL2 ADGRL3 ADGRV1 ADI1 ADM ADSS1 AEBP2 AFAP1 AFF1 AGFG1 AGO2 AHCYL1 AIRIM AK5 AKAP10 AKIRIN2 AKR1B1 AKR1B10 AKR1B15 AKR1C1 AKR1C2 AKR1C3 ALCAM ALDH3A1 ALDOA ALOXE3 AMBP AMIGO2 AMMECR1 AMN1 AMOTL1 AMPD3 ANGEL1 ANGPT1 ANGPTL4 ANK3 ANKRD10 ANKRD11 ANKRD28 ANKRD30A ANO1 ANO6 ANTXR1 ANXA2 ANXA4 AOPEP AP1M2 AP3S2 AP5S1 APBB1IP API5 APOO APPBP2 AQP11 AR ARFGEF2 ARHGAP10 ARHGAP12 ARHGAP18 ARHGAP24 ARHGAP26 ARHGAP32 ARHGAP33 ARHGAP35 ARHGAP42 ARHGEF2 ARHGEF28 ARHGEF4 ARHGEF7 ARL15 ARMC1 ARMC12 ARMC5 ARMC7 ARMC9 ARMH3 ARMH4 ARRB1 ARSG ASAP1 ASAP2 ASB6 ASCC1 ASF1A ASIC2 ASPH ASTN2 ATAD1 ATAD2B ATAD5 ATE1 ATF7 ATG101 ATG16L2 ATP1B1 ATP2A3 ATP2C1 ATP6V0A1 ATP6V1H ATP7A ATP9A ATRAID ATXN1 ATXN10 ATXN7L1 B4GALT5 B9D1 BABAM2 BACH1 BAG3 BAHCC1 BAIAP2 BAIAP2L1 BAX BAZ2B BCAR3 BCL10 BCL3 BCL9L BDP1 BFSP1 BIN1 BIN2 BLTP3B BLVRB BMAL1 BMERB1 BMP6 BMPR1B BOC BOLA3 BRAT1 BSCL2 BTAF1 BTBD16 BTBD7 BTD BTN3A2 C10orf90 C11orf68 C11orf71 C11orf86 C12orf57 C12orf76 C1GALT1 C1QTNF6 C2 C6orf132 C6orf141 CA12 CACNA2D1 CAD CALM1 CAMK2D CAMK2N1 CAMKK1 CAMKMT CAMTA1 CANX CAPG CAPN2 CAPN3 CAPRIN1 CAPS2 CARF CASTOR2 CATSPERB CBR3 CCDC12 CCDC149 CCDC150 CCDC34 CCDC77 CCDC80 CCDC85B CCDC88B CCL26 CCN2 CCND3 CCNY CCNYL1 CCPG1 CD109 CD59 CD99L2 CDC123 CDC42BPA CDCA4 CDCA8 CDK12 CDK14 CDK5R2 CDK6 CDKAL1 CDKL1 CDKN2AIP CDKN2D CDR2 CDR2L CDYL CEBPA CELSR1 CEMIP2 CENPU CEP112 CEP128 CEP135 CEP20 CEP290 CEP85 CERS6 CFAP20DC CFAP410 CFAP44 CFAP45 CFAP53 CFAP54 CFDP1 CFLAR CGGBP1 CGNL1 CHAF1B CHD8 CHD9 CHML CHMP1B CHP1 CHRM3 CHRNB1 CHST11 CHST13 CILK1 CITED2 CLASP1 CLCF1 CLCN4 CLDN3 CLDN4 CLIP1 CLIP2 CLIP4 CLK4 CLN8 CLOCK CLTC CLU CMBL CMIP CMTM4 CMTM8 CNIH1 CNOT4 CNOT7 CNTN1 CNTNAP2 COA1 COBLL1 COG8 COL11A2 COL18A1 COL4A2 COL5A3 COMMD1 COMMD7 COPS3 COPS6 COQ2 COQ6 CORO2A CORO2B COTL1 COX20 CPA4 CPAP CPD CPLX2 CPNE3 CPNE4 CRACDL CREB5 CREG1 CREM CRK CRLF3 CSGALNACT1 CSNK1G1 CSTB CTBP2 CTDSP1 CTIF CTSD CUEDC1 CUL1 CUX1 CXCL2 CXCL5 CYB561 CYB5R4 CYP20A1 CYP26B1 CYREN CYRIB CYSTM1 DAP DCAF5 DCAKD DCBLD2 DDA1 DDC DDX10 DDX27 DDX56 DEF8 DENND10 DENND11 DENND3 DENND4A DEPTOR DGKD DGKG DGLUCY DHCR24 DHRS12 DHRS3 DHX15 DHX32 DHX57 DIO2 DIP2A DIP2B DLG2 DLG5 DNAAF19 DNAAF9 DNAH11 DNAH5 DNAJA2 DNAJB4 DNAJC17 DNAJC9 DNHD1 DNM3 DNMBP DOCK1 DOCK3 DOCK7 DOCK8 DOT1L DPY19L1 DRAP1 DST DSTN DTNB DUSP14 DUSP4 DUSP5 DYNC1H1 DYNC1LI1 DYNLRB1 DYRK1A DYSF EARS2 ECE1 EDAR EEF1E1 EEIG2 EEPD1 EFHC1 EFNA5 EFTUD2 EGFR EHBP1 EHD1 EHD4 EHMT1 EHMT2 EIF1B EIF4G3 ELF1 ELL2 ELOVL1 ELOVL6 EMC3 EME2 EMG1 EML5 EML6 ENAH ENC1 ENO1 ENPP1 ENTPD6 EOLA1 EPB41 EPB41L1 EPDR1 EPHA2 EPHB2 EPHX1 EPS8 ERI1 ERICH1 ERMAP ERMP1 ERRFI1 ESR2 ESYT2 ETS1 ETV4 EVA1C EWSR1 EXOC6B EXT1 EYA4 F3 FADS1 FADS2 FAF1 FAF2 FAH FAM107B FAM114A1 FAM131C FAM13B FAM161B FAM177A1 FAM20B FAM219A FAM228B FAM24B FAM89A FANK1 FAT1 FAT3 FBLIM1 FBLN1 FBXL13 FBXO28 FBXO30 FCGBP FCHO1 FECH FER1L6 FGA FGD4 FGF11 FGFR4 FGGY FHAD1 FHIP2A FHIT FHL3 FIGN FILIP1 FKBP5 FLNB FMN1 FMN2 FMNL1 FMNL2 FNBP1 FNDC3B FOSL1 FOXA1 FOXP1 FRMD3 FRMD4B FRYL FSTL4 FTH1 FTL FTO FURIN FYB1 FZD7 G6PD GABARAPL1 GABRB3 GABRE GADD45A GADD45B GALM GALNT13 GALNT2 GAPDH GBE1 GCAT GCLC GCLM GCNT2 GCNT3 GDF15 GDPD5 GET3 GFAP GFOD1 GLI2 GLIPR1L2 GLIS3 GNA12 GNA13 GNAL GNAQ GOLGA7 GOLGA7B GOLM2 GPC1 GPD2 GPNMB GPR37L1 GPR39 GPRC5A GPX2 GPX4 GRAMD1B GRID1 GRIN2D GRK5 GSDME GSN GTF2A1 GTF2H1 GULP1 H1-0 H1-2 HDAC4 HDAC9 HEBP1 HECW1 HES7 HEXB HGD HGF HHEX HIPK2 HIVEP1 HJURP HKDC1 HM13 HMBOX1 HMGA1 HMOX1 HNRNPK HNRNPUL2 HPCAL1 HPD HPS5 HS6ST1 HSD17B8 HTATIP2 HTR1D HTRA3 IDH1 IFIT3 IFITM10 IFNLR1 IFRD1 IFT122 IFT27 IGF1R IGF2BP2 IGF2BP3 IGFBP7 IGFL1 IGSF10 IGSF3 IKBKG IL18 IL1R1 IL1RAP IL6R IL6ST ILRUN IMMP2L IMMT IMP4 INAVA INF2 INPP4A INSYN2A INTS1 INTS4 IQCE IQSEC2 IRAK2 IRF2 IRF2BP2 ITFG1 ITGA1 ITGA11 ITGA3 ITGAE ITGAM ITGAV ITGB5 ITGB6 ITGBL1 ITPKC ITPR1 ITPR2 ITSN1 IWS1 JADE1 JADE3 JAK1 JAKMIP3 JARID2 JAZF1 JUP KALRN KANK1 KANSL1 KAT2B KAT6B KATNAL1 KATNBL1 KAZN KCNE4 KCNK3 KCNK5 KCNMA1 KCNQ3 KCNT2 KCTD1 KCTD15 KCTD20 KCTD6 KDM2A KDM5B KIAA0232 KIAA0930 KIAA1217 KIAA1549 KIAA1549L KIF13A KIF16B KIF21A KIF2A KIF3B KIF3C KIFC3 KLC1 KLF2 KLHL21 KPNA7 KSR1 KYNU LAGE3 LAMA3 LAMA4 LAMA5 LAMB1 LAMB3 LAMB4 LAMC1 LASP1 LBH LCA5 LDHD LEPR LEPROT LEPROTL1 LGSN LHFPL2 LIAS LIFR LIMA1 LIMCH1 LIMK2 LIMS1 LIN7B LINGO2 LITAF LMNA LMO1 LMTK2 LONRF1 LOXL2 LPAR1 LPIN1 LPP LRMDA LRP11 LRP12 LRP6 LRP8 LRRC27 LRRC37A3 LRRC8A LRRC8D LRRFIP2 LRRN2 LTBP1 LURAP1L LY9 LYRM4 MACIR MACROD2 MAFG MAGI3 MALL MALT1 MAML2 MAML3 MAN1B1 MAP2 MAP2K2 MAP2K3 MAP2K6 MAP3K1 MAP3K14 MAP3K20 MAP3K8 MAP7 MAP9 MAPK10 MAPK6 MAPRE2 MAPRE3 MAST2 MAST4 MAT1A MATN2 MATR3 MBNL1 MBP MCM5 MCM9 MCMDC2 MCU MDC1 MDM2 ME1 MED11 MED27 MEGF9 MEIOB METTL15 METTL27 MFHAS1 MGAM MGAT5 MGLL MGST1 MGST3 MICALL2 MID1 MIDEAS MIPOL1 MISO1 MKLN1 MNS1 MOK MORC3 MPHOSPH9 MPP1 MROH2A MRPL35 MRPL36 MRPL44 MRPL52 MRPL57 MRPS15 MRPS16 MRPS34 MRPS35 MSANTD3 MSI2 MSN MSRA MTCL1 MTCL2 MTFR1 MTHFD1L MTHFD2L MTMR10 MTMR2 MTNAP1 MTRFR MUC5B MYADM MYEOV MYH10 MYL6 MYL6B MYLK MYO10 MYO1C MYO1E MYO9B MYOF MYPN NAA16 NAALADL2 NACC2 NAT14 NAV3 NBEAL2 NBPF1 NCKAP5 NCOA2 NCOA7 NCOR2 NDRG1 NDRG3 NDRG4 NDUFA12 NDUFS6 NEDD4 NEDD4L NEDD9 NEK10 NEK8 NET1 NF1 NFIA NFX1 NHS NIN NINL NIP7 NKAIN3 NLGN1 NOL10 NOL12 NOSTRIN NOTCH3 NPAS2 NPEPPS NPR3 NPRL3 NQO1 NQO2 NR1D2 NR2E3 NR4A2 NRCAM NRG1 NRP1 NRXN3 NSD3 NSMCE2 NT5C NT5C3A NUAK1 NUBP2 NUCLEOLIN NUDCD1 NUMBL NUP153 NUP93 NXPE3 OGDH ONECUT2 OPA3 OPN3 OR1J2 OR1Q1 ORC1 OSBP2 OSBPL7 OSER1 OSGIN1 OSGIN2 OTUD7A OTULIN P2RY6 P4HA1 P4HA3 PACS1 PAFAH1B1 PAG1 PAPSS2 PARD3 PARD3B PARM1 PARN PARP16 PARVB PAX8 PBRM1 PBX4 PC PCCA PCDH9 PCDHA1 PCDHA11 PCDHA12 PCDHA13 PCDHA2 PCDHA3 PCDHA4 PCDHA5 PCDHAC1 PCDHAC2 PCED1B PCGF5 PCIF1 PCLO PCYT1A PDCD2L PDCD6 PDCL PDE10A PDE1C PDE3A PDE4B PDE4D PDE7A PDE9A PDIA4 PDLIM5 PDSS1 PDXK PDZD8 PECR PELI2 PEMT PER1 PFKP PFN2 PGD PHACTR4 PHB2 PHC3 PHF21B PHKB PHLDB2 PI4KA PI4KB PIAS1 PIERCE2 PIGC PIK3CD PIP4K2A PITPNM2 PKM PKP4 PLA2G15 PLA2G6 PLAAT2 PLB1 PLCB1 PLCB4 PLCD3 PLCXD2 PLCXD3 PLD5 PLEC PLEKHA6 PLEKHG2 PLEKHG3 PLEKHM1 PLEKHM3 PLS3 PLSCR4 PLXNA2 PMP22 PNN PNRC1 POLA1 POLA2 POLM POLR1A POLR2E POLR3C POLRMT POR PPARGC1A PPEF1 PPL PPM1H PPP1R12B PPP1R15B PPP2R3A PPP2R5E PPP3CA PPP4C PPP5C PRC1 PREX1 PRKAA2 PRKACB PRKAG2 PRKCA PRKCE PRKCH PRKCQ PROC PRPF19 PRPF38A PRPF6 PRPSAP2 PRTFDC1 PSAP PSD3 PSD4 PSMB6 PSMC4 PSMC6 PSMD6 PSMD9 PSME4 PTCD3 PTGES PTGES3 PTGES3L PTK6 PTPN1 PTPN21 PTPN4 PTPN6 PTPRG PTPRJ PTPRM PTPRN2 PURB PWP1 PXDN PXN PYCR2 R3HDM2 RAB10 RAB13 RAB27B RAB31 RAB34 RAB35 RAB40B RAB5IF RABL3 RAD51B RAE1 RAET1E RAP1GAP RAP1GAP2 RAP1GDS1 RAPGEF1 RAPGEF2 RAPGEF3 RAPGEF4 RARA RARB RASA3 RASAL2 RASSF2 RASSF6 RBCK1 RBFOX3 RBKS RBM47 RBM4B RBM7 RBMS1 RBMS3 RBPJ RCCD1 RDX REPS1 RERG RESF1 RFC5 RFFL RFX2 RGS17 RGS20 RHBDD3 RHBDL3 RHOBTB1 RHOF RHOV RHPN2 RICTOR RIN2 RIN3 RING1 RMDN1 RMI1 RNF10 RNF115 RNF121 RNF145 RNF19B RNF212 RNF213 RNF216 RNF220 RNF24 RNF43 RP2 RPA3 RPH3A RPH3AL RPL11 RPL23A RPL27 RPL31 RPL8 RPL9 RPRD2 RPS27 RPS6KA3 RPTOR RRM2 RRP8 RSRC1 RTEL1 RTKN2 RUNDC1 RUNX1 RUSC2 RXRA RXRB RXYLT1 SAE1 SAP30BP SAT1 SBNO2 SCAF11 SCAPER SCARA3 SCARB1 SCN8A SCNN1A SDHA SDHAF2 SDK1 SEC14L1 SEC22B SEC24A SEC24D SECTM1 SEL1L3 SEMA3E SERINC5 SERTAD2 SESN2 SESTD1 SETD1B SETD5 SETX SF3B6 SFRP4 SFXN5 SGCD SGK2 SGMS1 SGSM1 SH2D6 SH3BP4 SH3BP5 SH3GL1 SH3KBP1 SH3PXD2A SH3PXD2B SH3RF2 SH3TC2 SHB SHLD1 SHROOM3 SIK3 SIPA1L3 SIRPB1 SIRT7 SKA3 SLC10A3 SLC12A7 SLC16A5 SLC17A5 SLC20A2 SLC22A3 SLC22A5 SLC25A19 SLC25A21 SLC26A9 SLC29A3 SLC2A1 SLC2A9 SLC35D2 SLC35E2B SLC35F3 SLC38A9 SLC39A11 SLC39A7 SLC41A2 SLC43A2 SLC44A1 SLC44A5 SLC45A4 SLC48A1 SLC5A11 SLC5A6 SLC6A6 SLC7A11 SLC7A5 SLC7A6 SLC7A7 SLCO1B3 SLX4IP SMAD3 SMAD7 SMCHD1 SMG9 SMIM29 SMPD1 SMURF1 SMURF2 SMYD3 SNAP47 SNRNP70 SNTB2 SNX24 SOCS5 SOS1 SP6 SPAG16 SPAG5 SPAG9 SPART SPATA20 SPECC1 SPEN SPICE1 SPIDR SPOCK2 SPP1 SPRED2 SPSB1 SPSB3 SPTBN1 SPTBN4 SPTLC1 SPTLC3 SQOR SQSTM1 SRBD1 SRC SREBF1 SRPK1 SRPX2 SRRM3 SSC5D SSH2 SSUH2 ST3GAL2 ST3GAL3 ST6GALNAC4 ST8SIA2 STARD13 STAT4 STAT6 STAU2 STK3 STK32B STK32C STK4 STON2 STOX2 STRN3 STRN4 STX1A STXBP4 SULT2B1 SUN2 SUSD5 SYBU SYNE2 SYNGR4 SYNJ2 SYNM SYT13 TACC2 TALDO1 TANC1 TANC2 TAT TBC1D16 TBC1D2 TBC1D22A TBC1D24 TBC1D4 TBC1D5 TBC1D7 TBC1D8 TBXAS1 TCOF1 TCP11L1 TDP2 TEAD1 TEC TECPR1 TEKT5 TES TFPI TGFA TGFB2 TGFBI TGFBR2 TGM2 THRAP3 THRB THSD4 THSD7A THYN1 TIMM29 TIMP2 TKT TLCD1 TLCD2 TLCD4 TLCD4-RWDD3 TLE1 TLE3 TLN2 TM4SF1 TM4SF20 TM4SF4 TMCC1 TMED4 TMEFF2 TMEM102 TMEM120B TMEM131 TMEM140 TMEM143 TMEM14B TMEM156 TMEM164 TMEM18 TMEM184B TMEM221 TMEM37 TMEM41B TMEM92 TMOD1 TMOD3 TMSB4X TMTC3 TNFAIP2 TNFAIP8 TNFRSF1A TNFSF9 TNIP1 TNPO1 TNRC6C TNS3 TOMM34 TOP3B TOX2 TP53BP1 TP53I3 TP63 TPCN2 TPD52L1 TPRG1 TPRKB TRAF3IP2 TRAPPC6B TREX1 TRIM27 TRIM67 TRIM9 TRIO TRIR TRMT61B TRMU TRPA1 TSC1 TSC22D1 TSPAN15 TSPAN6 TSPAN9 TTC6 TTC7B TTLL1 TTLL7 TUBAL3 TUBB TULP4 TXLNG TXN TXNDC5 TXNL1 TXNRD1 UAP1L1 UBAP1 UBAP2 UBC UBE2D2 UBE2E2 UBE2H UBE2O UBE2R2 UBE2V1 UBL4A UBR3 UCHL1 UEVLD UGDH UGGT1 UGT1A6 UGT1A7 UGT2B7 ULK4 UMAD1 UNC45A UNKL UPP1 UQCC1 USP10 USP14 USP25 USP3 USP33 USP40 USP7 UST UTRN UXS1 VAMP2 VANGL2 VAPB VCAN VCF1 VEZT VMA22 VMO1 VOPP1 VPS13D VPS37A VPS53 VPS54 VWA8 WBP4 WDR25 WDR33 WDR70 WDR81 WEE1 WNT9A WSCD1 WWC3 WWP1 WWTR1 XDH XXYLT1 YIPF2 YJU2B YTHDF2 YWHAG ZBTB12 ZBTB20 ZBTB38 ZBTB41 ZBTB5 ZC2HC1C ZC3H3 ZC3HAV1 ZC3HC1 ZDHHC18 ZFAND5 ZFAT ZFHX3 ZFP36 ZFP36L1 ZFP36L2 ZFX ZFY ZKSCAN3 ZMYND8 ZNF148 ZNF292 ZNF3 ZNF317 ZNF33A ZNF34 ZNF354B ZNF365 ZNF469 ZNF507 ZNF516 ZNF548 ZNF628 ZNF652 ZNF746 ZNF774 ZNF8 ZNRF1 ZNRF2 ZNRF3 ZP3 ZSCAN26 ZSCAN31 ZSWIM5 ZSWIM6 ZSWIM7 ZXDB
Column: mmc3.xlsx-A549_CHIP_RNA_seq_merged_with_S-Gene_Symbol

Paper: PMC12314328
